Gene lists read by software from the paper's tables and supplementary files (Rummagene). Names were converted to human gene symbols, whatever the organism studied; row order is not kept.

Genes (5): HDAC2, HDAC3, HDAC4, HDAC5, HDAC6
Column: 41467_2022_31557_MOESM7_ESM.xlsx-Suppl_Fig_2a-Fig_S2a_leukocyte_ratio_HD; 41467_2022_31557_MOESM7_ESM.xlsx-Suppl_Fig_2b-Fig_S2b_lymphocyte_ratio_HD; 41467_2022_31557_MOESM7_ESM.xlsx-Suppl_Fig_2c-Fig_S2c_neutrophil_ratio_HD; 41467_2022_31557_MOESM7_ESM.xlsx-Suppl_Fig_2d-Fig_S2d_thrombocyte_ratio_HD; 41467_2022_31557_MOESM7_ESM.xlsx-Suppl_Fig_2e-Fig_S2e_CRP_ratio_HD

Paper: PMC9295877
